Source: Rummagene, which extracts columns of genes from supplementary tables. Genes are given as human symbols even where the study used another organism, and not in the table's order.

Genes (6): CYP1A2, CYP2C19, CYP2D6, GSTM1, NAT2, NQO1
Column: gb-2002-3-7-comment2007.nxml--Unnamed_0
Caption: versus the three "racial" groups does not reveal greater differentiation of the former (Table **1**)  Allele frequency differentiation of drug metabolizing enzymes on the basis of "genetic clusters" versus "racial groups," from the data of Wilson et al. [2]LocusCYP1A2GSTM1CYP2C19DIA4NAT2CYP2D6

Paper: PMC139378
